Paper: PMC9750518
Gene lists read by software from the paper's tables and supplementary files (Rummagene). Names were converted to human gene symbols, whatever the organism studied; row order is not kept.

Column: medi-101-e32194.nxml--No
Caption: Fecal samples were collected from a total of **1**  Characteristics of patients with FAPF1F2F3F4F5F6F7F8F9F10
Genes (8): F8 F3 F10 F9 F7 ATP5PF F2 F5
